Gene lists read by software from the paper's tables and supplementary files (Rummagene). Names were converted to human gene symbols, whatever the organism studied; row order is not kept.

Genes (12): MT-ND2, MT-CO3, MT-ATP6, MT-ND4L, MT-ATP8, MT-CO2, MT-ND4, MT-CO1, MT-ND1, MT-ND3, MT-ND6, MT-ND5
Column: 12862_2023_2166_MOESM1_ESM.docx-1-Genes
Caption: observed deviation indicates a high ratio of hydrophobic residues between the coding proteins. The 1**2**  Additional file 1: Fig. S1. The secondary structure of the variable number of tandem repeats (VNTR) in the 12S rRNA gene. Fig. S2. The average Ka/Ks ratio of 13 protein-coding genes Ka/Ks is the nonsynonymous substitution rate (Ka) ratio to the synonymous substitution rate (Ks). Table S1. Primer sequences and product size. Table S2. The average base composition of 13 protein-coding genes in Huso huso

Paper: PMC10521412
